Paper: PMC9500380
Source: Rummagene, which extracts columns of genes from supplementary tables. Genes are given as human symbols even where the study used another organism, and not in the table's order.

Column: fonc-12-985897.nxml--Type_of_miR-153_transcript
Genes (23): ADAM19 AKT1 ARHGAP18 ATG5 BCL2 CDK1 CITED2 E2F3 FYN HECTD3 JAG1 KIF20A KLF5 MTDH ROCK1 RPS6KB1 RUNX2 S100A14 SNAI1 XIAP ZBTB2 ZEB2 ZNRF2
